Paper: PMC10733481
Gene lists read by software from the paper's tables and supplementary files (Rummagene). Names were converted to human gene symbols, whatever the organism studied; row order is not kept.

Column: fimmu-14-1306449.nxml--Unnamed_0
Caption: washed with sterile PBS thrice, then stained using a cocktail of antibodies (1:200) ( **Table 1**)  Fluorochrome-conjugated antibodies used for flow cytometryMouseCD4CD8CD44CD62LCD69CD103IFNγTNFαKi-67HumanCD3CD8aHLA-DRHLA-ABCCD80CD86CD40CCR7
Genes (10): CCR7, CD4, CD40, CD44, CD69, CD80, CD86, CD8A, ITGAE, SELL
